Source: Rummagene, which extracts columns of genes from supplementary tables. Genes are given as human symbols even where the study used another organism, and not in the table's order.

Genes (9): PCSK1, PCSK2, PCSK5, PCSK9, FURIN, MBTPS1, PCSK6, PCSK7, PCSK4
Column: 978-3-319-75474-1_Chapter_9.nxml--PCSKs
Caption: furin, PC1/3, PC2, PC4, PACE4, PC5/6 (further on PC5), PC7, SKI-1/S1P, and PCSK9 (Table **9.1**)  Proprotein convertasesPCSK1PCSK2PCSK3PCSK4PCSK5PCSK6PCSK7PCSK8PCSK9

Paper: PMC7122180
